Gene lists read by software from the paper's tables and supplementary files (Rummagene). Names were converted to human gene symbols, whatever the organism studied; row order is not kept.

Genes (16): APC, ATM, BRCA1, BRCA2, BRIP1, CHEK2, EPCAM, FLCN, MLH1, MSH2, MSH6, MUTYH, PALB2, RAD51C, RAD51D, TP53
Column: v1.xml-Table_2-Gene_with_P_LP_variant

Paper: PMC9308746
